Paper: PMC12335785
Source: Rummagene, which extracts columns of genes from supplementary tables. Genes are given as human symbols even where the study used another organism, and not in the table's order.

Column: 12938_2025_Article_1429.nxml-Table_2-Gene_symbol
Genes (12): EBP, CNTNAP3, ST6GALNAC4, ABCG1, PINK1, IMPA2, TPD52L2, BEND3, CDYL, YIPF1, LPCAT3, BLVRB

Column: 12938_2025_1429_MOESM2_ESM.xlsx-Sheet1-Gene_Symbol; 12938_2025_1429_MOESM2_ESM.xlsx-Sheet1-Gene_Name
Genes (31): LPCAT3, EBP, ST6GALNAC4, PINK1, LIPA, BLVRB, CYP27A1, ACAT2, SREBF2, SCAP, NPC1, LSS, ABCG1, CDYL, ACAT1, CNTNAP3, IMPA2, BEND3, NPC2, HMGCS1, LDLR, ABCA1, DHCR7, SREBF1, FDFT1, INSIG1, SQLE, TPD52L2, LDLRAP1, HMGCR, YIPF1
